Paper: PMC3517181
Source: Rummagene, which extracts columns of genes from supplementary tables. Genes are given as human symbols even where the study used another organism, and not in the table's order.

Column: v1.xml-Table_1-Gene_symbol
Genes (45): APOL1, TFE3, SRXN1, RPSA, COL18A1, PIGM, SCP2, COG5, LIMS2, HLA-C, WIZ, RANBP9, OR13F1, RRM2B, GFPT1, PAQR4, RPL14, HLA-A, MYO1E, GPSM1, MRAS, AKR1C3, UBQLN1, MAB21L4, SNRPG, GTF2IRD2B, INPP5F, DEGS1, EIF3C, ACTA1, RASAL2, GAPT, HSP90AB1, HTRA1, CLTC, BRD4, MCM7, EIF3E, CCT3, IGFBP3, HECTD1, LSM8, CACNA1E, ORMDL3, BAG6
